Paper: PMC6858856
Gene lists read by software from the paper's tables and supplementary files (Rummagene). Names were converted to human gene symbols, whatever the organism studied; row order is not kept.

Column: EMS84414.nxml--Protein
Caption: the complex. Most subunits do not have substantial homology to proteins of known structure (**Extended Data Table 2**)  Features of individual FA core complex subunits and structural modelsFANCAFANCBFANCCFANCEFANCFFANCGFANCLFAAP100
Genes (8): FANCG FANCF FANCB FANCL FAAP100 FANCE FANCC FANCA
